Paper: PMC12837554
Source: Rummagene, which extracts columns of genes from supplementary tables. Genes are given as human symbols even where the study used another organism, and not in the table's order.

Column: antioxidants-15-00071.nxml-Table_2-Genes
Genes (9): HSPA1A HSPD1 IL13 IL15 IL17A IL6 S100A7 S100B TSLP
